Paper: PMC4262589
Gene lists read by software from the paper's tables and supplementary files (Rummagene). Names were converted to human gene symbols, whatever the organism studied; row order is not kept.

Column: v1.xml-Table_1-Gene
Genes (7): NEFL PMP22 GJB1 MFN2 GDAP1 MPZ FIG4
